Source: Rummagene, which extracts columns of genes from supplementary tables. Genes are given as human symbols even where the study used another organism, and not in the table's order.

Genes (10): F7, F10, F5, F8, F3, F12, F11, ATP5PF, F2, F9
Column: CIN2022-1307944.nxml--Function
Caption: CSO algorithm is evaluated by using **3**  Unimodal benchmark functionsF1F2F3F4F5F6F7F8F9F10F11F12F13F14F15

Paper: PMC9392599
